Paper: PMC11688666
Source: Rummagene, which extracts columns of genes from supplementary tables. Genes are given as human symbols even where the study used another organism, and not in the table's order.

Column: ic4c04446_si_001.pdf-9-Unnamed_0
Genes (5): RPS17 RPS19 RPS18 RPS16 RPS20
